Source: Rummagene, which extracts columns of genes from supplementary tables. Genes are given as human symbols even where the study used another organism, and not in the table's order.

Genes (611): ABCC5 ABI2 ABI3BP ABL1 ABL2 ABRAXAS1 ACAA1 ACSF2 ACVR1B ACVR2B ADA2 ADAT3 ADRA1A AFF2 AGAP1 AGBL5 AGPAT3 AKT1 AKT2 AKT3 ALK AMER1 ANAPC10 ANKMY1 ANKRD49 AP3D1 APC AR ARAF ARHGEF1 ARID1A ARID1B ARID2 ARPP21 ARRB1 ASAH1 ASXL1 ATG4B ATM ATP10B ATP2A3 ATP2B2 ATP6V0A4 ATP8A2 ATR ATRX AURKA AURKB AURKC AUTS2 AXIN1 AXIN2 B4GALT7 BCL2 BCL2L1 BCL6 BCOR BCORL1 BCR BIRC3 BLM BMERB1 BMP1 BNIPL BORCS8-MEF2B BRAF BRCA1 BRCA2 BRD1 BRIP1 BRSK2 BTK BYSL C10orf67 C11orf65 C12orf43 C16orf86 C1orf21 C2CD2 CA5B CACNA1C CACNA1H CADPS2 CALR CAMTA1 CAPN9 CAPZB CARD11 CBL CBLB CBLC CCND3 CCNE1 CD209 CD274 CD79A CD79B CDC42BPB CDC42EP4 CDC73 CDH1 CDH4 CDK12 CDK4 CDK6 CDKN2A CDKN2B CEP112 CEP250 CFAP46 CFAP74 CFAP77 CHAD CHD6 CHEK1 CHEK2 CHMP2A CLCN4 CLIP3 CNPY4 CNTNAP2 COL12A1 COL25A1 COL5A1 CRAMP1 CREB5 CREBBP CRLF2 CRLF3 CRMP1 CSF1R CSF3R CSNK1G1 CTCF CTNNA1 CTNNB1 CTU2 CUX1 CYLD DAXX DDR2 DENND2A DGKH DICER1 DLG1 DMD DNAH17 DNAH6 DNAJB2 DNAJB6 DNAJC22 DNAJC6 DNM2 DNMT3A DOT1L DTL DTNB DTYMK DUSP28 DYNC2H1 EED EEFSEC EGFR EGLN1 EIF2B5 EMC3 ENKD1 EP300 EPAS1 EPHA3 EPHA5 ERBB2 ERBB3 ERBB4 ERG ESPNL ESR1 ETFRF1 ETV6 EVI2A EVPL EXO1 EXOC4 EXOC6 EYA1 EYA2 EZH2 FANCA FANCD2 FANCD2OS FANCE FANCF FANCG FARP1 FARS2 FARSA FAS FBXO11 FBXW7 FGD1 FGF12 FGF6 FGFR1 FGFR2 FGFR3 FGFR4 FH FIP1L1 FLCN FLT3 FLT4 FMN2 FNIP2 FOXK1 FRS2 FUBP1 GALNT12 GAMT GATA1 GATA3 GEN1 GIGYF2 GNA11 GNAQ GNAS GOPC GPC3 GPC5 GPC6 GPR108 GRB14 GRIN2A GRM5 GTF2IRD1 GTSF1 H1-5 H2AC4 H2AC7 H3-3A H3-4 H3C11 H3C2 H3C4 H4C13 H4C2 HAS2 HDAC4 HECW2 HELLS HGF HMGXB3 HNF1A HPCAL1 HPDL HSP90AA1 HSP90B1 HSPA4L HUS1 ID3 IDH1 IDH2 IFI30 IGF1R IGFLR1 IKZF1 IKZF3 ING5 INHBA IRF4 ITGA8 IVNS1ABP JAK1 JAK2 JAK3 JUP KAT6A KCNAB1 KCNIP1 KCNK1 KCNQ1 KCNT1 KCNT2 KDM5C KDM6A KDR KEAP1 KHDC4 KIAA0930 KIFC3 KIT KLC1 KMT2A KMT2B KMT2C KMT2D KRAS LETM1 LGALS9 LINGO1 LPP LRP1B LRRC20 LSM4 LTBP4 LYST MAB21L3 MAD1L1 MAP1B MAP2K1 MAP2K2 MAP2K4 MAP3K14 MAP4K2 MAPK1 MAPK14 MARF1 MBLAC1 MCL1 MCM4 MCRIP1 MDM2 MDM4 MED12 MEF2B MEN1 MET METTL23 METTL8 MFSD11 MIEN1 MITF MLH1 MPRIP MRE11 MRPS18C MS4A13 MSH2 MSH6 MT-ATP6 MT-ATP8 MT-CO1 MT-CO2 MT-CO3 MT-CYB MT-ND1 MT-ND2 MT-ND3 MT-ND4 MT-ND4L MT-ND5 MT-ND6 MTCL2 MTOR MUTYH MXRA7 MYCL MYCN MYD88 MYO15A MYO5B MYO9B MZF1 NAA20 NDE1 NDUFAF6 NDUFS7 NECAP2 NECTIN1 NEK6 NELFA NELL2 NF1 NF2 NFE2L2 NFKBIA NHSL2 NINL NKX2-1 NKX2-2 NKX2-4 NLGN3 NOL9 NOTCH1 NOTCH2 NOTCH3 NPM1 NR3C2 NRF1 NSD1 NSD2 NTF3 NTRK1 NTRK2 NTRK3 ORMDL3 OSMR OST4 P2RX2 PA2G4 PAK3 PALB2 PALLD PARD6A PAX5 PBRM1 PCDH11X PCDH7 PDGFRA PDGFRB PHF2 PHF6 PHKG2 PIK3CA PIK3R1 PIK3R2 PIM1 PLCG1 PLEKHA6 PLEKHB2 PLEKHJ1 PMS1 PMS2 POLD1 POLE POU6F2 PPM1D PPP1R27 PPP2R1A PPP2R2C PRB2 PRDM1 PRDM16 PRKAR1A PRKDC PRKN PRSS1 PRSS21 PRUNE1 PSMD2 PTAFR PTCH1 PTEN PTPN11 PTPRE PTPRJ PTPRK PTPRN2 PXMP2 RAC1 RAD21 RAD50 RAD51 RAF1 RALGAPA2 RANBP9 RAPH1 RASA3 RASAL2 RASGEF1A RAVER2 RB1 RBM7 RC3H2 RCL1 RCN1 REEP5 REEP6 RET RFC1 RHBDD2 RHEB RHOA RIBC1 RIBC2 RIT1 RNF166 RNF43 RNPEPL1 ROBO3 ROS1 RTN4RL1 RUNX1 SARDH SCAMP4 SCAP SCLY SDHB SEMA7A SETBP1 SETD2 SF3B1 SFXN3 SH2B2 SH2D2A SHC4 SIGLEC6 SIX1 SLC12A7 SLC13A2 SLC17A4 SLC19A1 SLC1A2 SLC25A26 SLC30A6 SLC7A7 SMAD2 SMAD4 SMARCA4 SMARCB1 SMC1A SMC1B SMC3 SMC6 SMO SMOC2 SNCA SND1 SNRNP70 SOCS5 SOX17 SOX8 SOX9 SPATA13 SPATA32 SPIB SPMIP2 SPOP SPTAN1 SRC SRSF2 ST6GALNAC3 STAG2 STAT3 STK11 STT3A SUDS3 SUFU SUPT4H1 SUZ12 SYN1 TAL1 TAPBP TAS1R1 TBC1D22A TCF3 TENT5C TERT TET2 TGFBR2 THAP8 TIMM8A TMED1 TMEM108 TMEM132D TMEM150B TMEM247 TNFAIP3 TNFRSF14 TNRC18 TP53 TP53INP1 TPTE TRAF3 TRAK1 TRIP10 TSC1 TSC2 TSGA10 TSHR TSNARE1 TSPAN11 TSPAN31 TSPAN4 TUBA4A TUBA4B U2AF1 U2AF1L4 U2AF2 UBE2M UBE3B UBXN2B UBXN6 UGGT2 UQCC5 USE1 USH2A USP25 UTP23 UTRN VCP VHL VSNL1 VSX2 WDR18 WSCD1 WT1 XPO1 XRCC3 XRN1 ZBTB20 ZBTB22 ZKSCAN1 ZNF217 ZNF276 ZNF496 ZNF565 ZNF598 ZPBP2 ZRANB3 ZRSR2 ZSCAN22
Column: 41598_2025_96204_MOESM2_ESM.xlsx-LC2-ANN_GENE

Genes (370): ABCC5 ABL1 ABRAXAS1 ACSF2 ACTA2 ACTR1A ACVR1B ADA2 AIMP2 AKT1 AKT2 AKT3 ALK AMER1 ANKRD49 APC AR ARAF ARHGDIG ARID1B ARID2 ASAH1 ASXL1 ATM ATR ATRX AURKA AURKC AXIN1 AXIN2 BCL6 BCOR BCORL1 BCR BIRC3 BLM BNIPL BORCS8-MEF2B BRAF BRCA1 BRCA2 BRIP1 BRSK2 BTK BYSL C11orf65 C12orf43 C16orf86 CA5B CALR CARD11 CBL CBLB CBLC CCND1 CCND3 CCNE1 CD274 CD79B CDC73 CDH1 CDK12 CDK6 CDKN2A CEBPA CHAD CHEK1 CHEK2 CIC CREBBP CRLF2 CSF1R CSF3R CSTF1 CTCF CTNNA1 CTNNB1 CUX1 CYLD DAXX DDR2 DERL3 DICER1 DNAH6 DNAJB2 DNAJC6 DNM2 DNMT3A DOT1L EED EGFR EGLN1 EMC3 ENKD1 EP300 EPAS1 EPHA5 ERBB2 ERBB3 ERBB4 ERG ESR1 ETFRF1 ETV6 EVI2A EXO1 EZH2 FANCA FANCC FANCD2 FANCD2OS FANCE FANCG FARSA FAS FBXO11 FBXW7 FGF4 FGF6 FGFR1 FGFR2 FGFR3 FGFR4 FH FLCN FLT3 FLT4 FRS2 FUBP1 GALNT12 GATA2 GATA3 GEN1 GNA11 GNAQ GNAS GREM1 H1-5 H2AC4 H2AC7 H3-3A H3-4 H3C11 H3C2 H3C4 H4C13 H4C2 HGF HMGXB3 HNF1A HOXB13 HPDL HSF5 HSP90AA1 HSPA4L ID3 IDH1 IDH2 IFI30 IGF1R IGL IKZF1 IKZF3 IL5 IL7R INHBA INSRR IRF4 JAK2 JAK3 KAT6A KDM5C KDM6A KDR KEAP1 KHDC4 KIT KLLN KMT2A KMT2B KMT2C KRAS LETM1 LGALS9 LGALS9C LIMD2 LRP1B LTBP4 MAP2K1 MAP2K2 MAP2K4 MAP3K1 MAP3K14 MAP4K2 MAPK1 MCL1 MCM4 MCRIP1 MDM2 MDM4 MED12 MEF2B MEN1 MET METTL23 MFSD11 MIEN1 MITF MKRN2 MLH1 MMP11 MPL MRE11 MRPS18C MSH2 MSH6 MTCL2 MTOR MUTYH MXRA7 MYCL NELFA NF1 NF2 NFE2L2 NFKBIA NKX2-2 NOTCH1 NOTCH2 NOTCH3 NPAT NPM1 NRAS NSD1 NSD2 NTRK1 NTRK2 NTRK3 OSMR PA2G4 PALB2 PARD6A PAX5 PBRM1 PDE9A PDGFRA PDGFRB PDIA2 PHKG2 PIK3CA PIK3R1 PIK3R2 PIM1 PIP4K2B PKD1 PLCG1 PMS1 PMS2 POLD1 POLE PPP1R27 PPP2R1A PRAC2 PRDM1 PRDM16 PRKAR1A PRKDC PRSS1 PRSS21 PRUNE1 PTCH1 PTEN PTPN11 PTPN9 PTPRN2 PXMP2 RAC1 RAD21 RAD23A RAD50 RAD51 RAF1 RASGEF1A RB1 REEP5 REEP6 RET RFC1 RHEB RHOA RIT1 RNF43 ROS1 RPL10A RUNX1 SDHB SETBP1 SETD2 SF3B1 SH2B2 SH2D2A SLC13A2 SMAD2 SMAD4 SMARCA4 SMARCB1 SMC1A SMC3 SMO SNAPC5 SOCS1 SOCS5 SOX2 SOX8 SOX9 SPATA32 SPDYE5 SPIB SPOP SPRTN SRC SRP19 SRSF2 STAG2 STAT3 STK11 STRADA STT3A SUFU SUZ12 SYN1 TAL1 TAPBP TCF3 TENT5C TERT TET2 TGFBR2 TIMM8A TMEM108 TNFAIP3 TNFRSF14 TP53 TRAF3 TRB TSC1 TSC2 TSGA10 TSHR TSNARE1 TUBA4B U2AF1 U2AF2 UBXN2B VCP VHL WT1 XPO1 XRCC2 XRCC3 XRN1 ZBTB22 ZBTB32 ZFYVE21 ZNF217 ZNF276 ZNF496 ZNF598 ZPBP2 ZRSR2
Column: 41598_2025_96204_MOESM2_ESM.xlsx-MC1-ANN_GENE

Genes (1107): AAMP AARS2 ABAT ABCC5 ABL1 ABL2 ABRAXAS1 ABT1 ACAN ACAP1 ACBD3 ACOT7 ACOXL ACTB ACTN4 ACTR1A ACVR1B ADA2 ADAM12 ADARB1 ADARB2 ADAT3 ADCY3 ADCY8 ADORA2A ADRA2B AGAP1 AGAP3 AGBL5 AGFG2 AGPAT3 AGXT AHCY AIMP2 AKT1 AKT1S1 AKT2 AKT3 ALDH3A2 ALK AMER1 AMZ1 ANGPT4 ANGPTL5 ANKMY1 ANKRD18A ANKRD27 ANKRD52 ANO2 ANXA11 AP3B2 APBA2 APBB3 APC AR ARAF ARFGEF3 ARHGAP23 ARHGAP39 ARHGAP4 ARHGAP45 ARHGEF1 ARHGEF38 ARID1A ARID1B ARID2 ARRB1 ART1 ARV1 ASAH1 ASIC2 ASXL1 ATAD3B ATCAY ATG2B ATG4B ATM ATP10A ATP11A ATP1B4 ATP2A3 ATP4A ATP4B ATP9A ATR ATRX ATXN1L AURKA AURKB AURKC AXIN1 AXIN2 B2M B3GALT4 BAIAP2L1 BAP1 BCL2 BCL2L1 BCL2L14 BCL6 BCOR BCORL1 BCR BET1L BIN3 BLM BMP1 BNC2 BNIPL BOP1 BORCS8-MEF2B BRAF BRAT1 BRCA1 BRCA2 BRIP1 BRME1 BRSK2 BTBD2 BTK BYSL C10orf90 C11orf65 C12orf43 C16orf86 C1orf21 C2CD2 C4orf46 C4orf50 C9 CABP1 CACNA1B CACNA1C CACNG4 CADM1 CALN1 CALR CAMK2B CAMKMT CAMTA1 CAPZB CARD11 CASK CASR CASZ1 CATSPERT CAVIN2 CBL CBLB CBLC CBR4 CBS CBX4 CBY1 CC2D1A CCDC106 CCDC149 CCDC28B CCDC33 CCDC60 CCDC78 CCND1 CCND3 CCNE1 CCR1 CCR3 CD151 CD209 CD79A CDC34 CDC42BPB CDC73 CDH1 CDH13 CDH4 CDK12 CDK14 CDK4 CDK6 CDKN2A CEACAM20 CEACAM6 CELSR1 CEP126 CEP128 CEP72 CERS2 CES2 CFAP61 CFAP74 CFAP77 CFL1 CGGBP1 CHD5 CHD6 CHEK1 CHEK2 CHLSN CHPF2 CHRFAM7A CHRNA10 CHRNA4 CHTF18 CIAO3 CIC CIMAP1A CLCN4 CLIP3 CLMB CLMN CLPTM1 CNPY4 CNTNAP2 COL16A1 COL23A1 COL26A1 COL4A1 COL5A1 COL7A1 COPS4 COQ8A CORO1C CRAMP1 CREB5 CREBBP CRIP1 CRLF2 CRLF3 CRYBG3 CSF1R CSF3R CSMD2 CSMD3 CSTF1 CTCF CTDP1 CTIF CTNNA1 CTNNB1 CTNNBIP1 CUX1 CXCR4 CXXC5 CYLD CYS1 DAXX DCDC2 DCTN5 DDHD2 DDR2 DDX1 DDX55 DENND1B DENND2A DERL3 DGKH DHX34 DICER1 DLEC1 DLG1 DLG3 DLGAP1 DMD DNAAF3 DNAH1 DNAH2 DNAH6 DNAJA3 DNAJB2 DNAJB6 DNAJC11 DNAJC22 DNAJC6 DNM2 DNMT3A DOC2A DOCK4 DOK7 DOT1L DRC5 DRD2 DSCAM DSCAML1 DTL DTNB DTYMK DUSP28 DYM ECD EDEM2 EED EEFSEC EFTUD2 EGFR EGLN1 EIF1 EIF3A EIF3H EIF5 EMC3 EMID1 EMILIN1 EML1 ENKD1 ENPP6 EP300 EPAS1 EPHA3 EPHA5 EPHA8 EPHB2 EPS8L1 ERBB2 ERBB3 ERBB4 ERG ERGIC1 ESPNL ESR1 ESYT2 ETFDH ETV6 EVI2A EVPL EXO1 EYA1 EYA2 EYS EZH2 FAIM2 FAM107A FAM149B1 FAM186A FAM219A FAM227A FAM3D FAM53B FANCA FANCC FANCD2 FANCD2OS FANCE FANCF FANCG FARP1 FARS2 FAS FBRSL1 FBXL7 FBXO11 FBXW7 FCAR FCHSD1 FCHSD2 FER1L6 FGD1 FGF4 FGF6 FGFR1 FGFR2 FGFR3 FGFR4 FH FIBCD1 FIP1L1 FLCN FLNA FLT3 FLT4 FOSL2 FRMD4A FRS2 FSD1 FUBP1 FXN FZR1 GABBR2 GABRA3 GABRG3 GALNT12 GALNT14 GALNT2 GALNT8 GALNT9 GALR2 GAMT GATA1 GATA2 GATA3 GATAD2A GDPD5 GEN1 GGACT GIPR GK5 GLG1 GLIS2 GLP1R GNA11 GNAQ GNAS GNG7 GOLGA2 GOLGA3 GOLM1 GOPC GPBAR1 GPC6 GPR26 GPRC5A GREB1 GREM1 GRHL1 GRID1 GRIK4 GRIN2A GRTP1 GSE1 GTF3C1 H1-5 H2AC13 H2AC14 H2AC4 H2AC7 H2BC13 H2BC14 H3-3A H3-4 H3C10 H3C11 H3C2 H3C4 H4C13 H4C2 HAGHL HAND1 HAPLN3 HAS1 HCN3 HDAC3 HDAC7 HECW2 HELLS HFE HGF HIGD1B HIVEP3 HMGXB3 HNF1A HNF1B HOOK2 HOXA7 HOXB13 HOXC6 HOXC8 HPDL HRAS HSD17B1 HSF1 HSP90AA1 HSP90B1 HSPA4L HSPG2 HSPH1 ICA1 ICMT IDH1 IDH2 IFI30 IGF1R IGF2BP2 IGFLR1 IKZF1 IKZF3 IL7R INF2 ING5 INHBA INO80E INPP5F INSR INTS4 IQCC IQCE IQSEC1 IRF2 IRF4 IRS1 IST1 ISY1-RAB43 ITGB4 ITK JAGN1 JAK1 JAK2 JAK3 JUP KAT6A KATNIP KCNAB1 KCNAB2 KCNH5 KCNK12 KCNK18 KCNQ1 KCNQ2 KCTD7 KDM4B KDM5C KDM6A KDR KEAP1 KHDC4 KHK KIAA1671 KIF1A KIF24 KIF3B KIT KLC1 KLHDC4 KMT2A KMT2B KMT2C KMT2D KRAS KRT3 KRT8 KRTAP10-12 LAMA5 LAMC1 LANCL2 LARS2 LCE1E LCN9 LDLRAD3 LEMD1 LETM1 LGALS9 LMTK1 LRCH4 LRP1 LRP1B LRP6 LRRC56 LRRFIP2 LSM14B LSM4 LTBP4 LTO1 MAD1L1 MAP1LC3B MAP2K1 MAP2K2 MAP2K4 MAP3K1 MAP3K14 MAP4K2 MAPDA MAPK1 MAPK15 MAPK8IP3 MARF1 MARVELD2 MATK MBLAC1 MCL1 MCM4 MCRIP1 MCRIP2 MDH2 MDM2 MDM4 MECP2 MED12 MEF2B MEF2C MEF2D MEGF11 MEGF8 MEIS3 MEN1 MET METAP1 METTL23 MFSD11 MFSD12 MGME1 MICAL3 MIEN1 MITF MKRN2 MLH1 MMP24OS MMP25 MOB2 MORF4L1 MR1 MRE11 MROH1 MRPS18C MSC MSH2 MSH6 MT-ND1 MT-ND2 MTCL2 MTHFSD MTNAP1 MTOR MTUS2 MUC21 MUC5AC MUC5B MUS81 MUTYH MVP MXRA7 MYBL2 MYCL MYG1 MYH14 MYO15A MYO15B MYO1F MYO7B MYO9B MYOM2 MYRFL MYRIP NAA10 NAGLU NAV1 NCF2 NCKAP5L NCOA2 NCOR2 NDE1 NDUFS7 NEBL NECAB2 NECAP2 NECTIN1 NEK6 NEMF NEURL1B NF1 NF2 NFE2L2 NFIA NFIB NFKBIA NGEF NHERF2 NKX2-1 NKX2-2 NKX2-5 NLGN3 NOTCH1 NOTCH2 NOTCH3 NOTUM NOXO1 NPAS1 NPEPL1 NPIPB5 NPM1 NPTX1 NRP2 NRTN NSD1 NSD2 NTF3 NTM NTRK1 NTRK2 NTRK3 NUCB1 NUDT3 NUP155 NXN NYX OBSL1 OPCML OR1K1 ORMDL3 OSMR OST4 OVOL2 P2RX2 P2RY2 P4HA2 PA2G4 PABPN1L PAGR1 PAK3 PAK5 PALB2 PALLD PALM2AKAP2 PARD6A PARVB PAX5 PBRM1 PCCA PCDH11X PCSK4 PDCL PDE4C PDE4D PDE9A PDGFRA PDGFRB PDIA2 PDK1 PDLIM4 PDPK1 PDX1 PDZD2 PDZD7 PEPD PERM1 PFDN5 PFKP PHACTR1 PHACTR3 PHF6 PHKG2 PHLDB1 PIGP PIK3C2G PIK3CA PIK3R1 PIK3R2 PIM1 PITPNM2 PKD1 PKLR PKP1 PKP3 PLAAT4 PLCG1 PLEC PLEKHA6 PLEKHB2 PLEKHN1 PLIN4 PMS1 PMS2 PNPLA3 PNRC1 PODNL1 POLA2 POLD1 POLE POLR2E POLR2F POLR2L POLR3F POLR3K POU4F2 PPM1D PPP1R27 PPP2R1A PPP2R3B PRAC2 PRB2 PRDM1 PRDM15 PRDM16 PREX1 PRKAR1B PRKDC PRKN PRR5 PRRT2 PRSS1 PRSS21 PRSS3 PRSS50 PRUNE1 PRXL2A PSEN2 PSMA7 PSME4 PTCH1 PTEN PTGS1 PTPN11 PTPN4 PTPN9 PTPRF PTPRJ PTPRK PTPRN2 PTPRS PWP2 PXMP2 PZP QPRT RAB3A RAB43 RAC1 RAD17 RAD18 RAD21 RAD23A RAD50 RAD51 RADIL RAF1 RAI14 RALY RAMP3 RANGAP1 RAP1GAP RAP1GAP2 RASA3 RASGEF1A RASGRF1 RAVER2 RB1 RBBP9 RBM20 RBM38 RBM43 RCOR1 REEP5 REEP6 RELL2 RENBP RERGL RET RGMB RHBDD2 RHBDF1 RHEB RHOA RIBC1 RIBC2 RIF1 RILPL1 RIT1 RNASEH2A RNF111 RNF150 RNF152 RNF207 RNF4 RNF43 RNF44 RNPEPL1 ROR2 ROS1 RPS10-NUDT3 RPS18 RPS24 RPS6KA2 RPTOR RPUSD1 RRBP1 RSF1 RSPO4 RSPRY1 RTN4R RUNX1 RUNX3 SAP25 SARDH SBNO2 SCAMP4 SCAP SCFD2 SCGB1C1 SCNN1B SCRIB SCUBE1 SDC2 SDHB SDK1 SDK2 SELENOI SELENOV SEMA3C SEMA7A SERPINE1 SETBP1 SETD2 SETDB1 SF3B1 SGSM1 SH2B2 SH2D2A SH3BP4 SHANK2 SIGLEC5 SIL1 SIX1 SLC10A7 SLC13A2 SLC16A3 SLC16A7 SLC22A14 SLC22A3 SLC24A3 SLC25A21 SLC25A26 SLC25A30 SLC26A2 SLC35A4 SLC35F5 SLC37A1 SLC37A3 SLC39A11 SLC3A1 SLC67A2 SLC7A7 SLCO2A1 SLIT3 SMAD1 SMAD2 SMAD4 SMARCA4 SMARCB1 SMARCD3 SMC1A SMC1B SMC3 SMC6 SMG7 SMO SNRNP25 SNRNP70 SNTA1 SNTB1 SNX29 SNX32 SOCS5 SORCS2 SOWAHC SOX1 SOX10 SOX17 SOX2 SOX8 SP140 SPAG1 SPATA13 SPATS2 SPIB SPMIP2 SPMIP6 SPOP SPRED2 SPTAN1 SRC SRP68 SRSF2 SSBP3 STAG2 STAP2 STAT3 STAT5A STEAP1B STK11 STT3A SUFU SULF2 SUN5 SUZ12 SWI5 SYN1 SYNDIG1 TACC3 TAL1 TAPBP TAPBPL TBC1D17 TBC1D22A TBL3 TCF20 TCF3 TCP11 TEAD3 TEDC1 TEKTIP1 TENT5C TERT TESK2 TET2 TFCP2L1 TFEB TGFBR2 THAP8 THSD4 TIE1 TIMM8A TLN2 TMC2 TMED1 TMEM108 TMEM129 TMEM132D TMEM147 TMEM151B TMEM178B TMEM179 TMEM259 TMEM43 TMIE TMPRSS4 TMTC4 TNFAIP3 TNNI3 TNPO1 TNPO2 TNRC18 TOE1 TP53 TP53TG3C TP73 TPCN2 TPM1 TPO TPRX1 TPST1 TPTE TRAF3 TRAPPC10 TRAPPC2L TRIM3 TRPM3 TRPS1 TRRAP TSC1 TSC2 TSGA10 TSHR TSNARE1 TSPAN31 TSPAN4 TSPEAR TTC7B TTLL10 TTYH2 TUBA4A TUBA4B TWIST2 TXNDC8 TXNRD1 TYW1B U2AF1 U2AF1L4 U2AF2 UBAP1 UBE3B UBXN2B UBXN6 UMODL1 UPK3B UQCC5 USE1 USH2A UTP23 VAMP1 VCF1 VCP VDR VHL VIPR2 VPS13D VPS52 VSIG8 VWA3B WDR18 WDR4 WSCD1 XPO1 XRCC3 XRN1 ZACN ZBTB1 ZBTB22 ZBTB25 ZBTB49 ZCCHC14 ZDHHC15 ZFHX4 ZFYVE21 ZMIZ1 ZNF180 ZNF217 ZNF276 ZNF460 ZNF496 ZNF598 ZNF609 ZNF69 ZNF710 ZNF721 ZNF765 ZNF775 ZNF821 ZNF831 ZNF91 ZPBP2 ZRSR2
Column: 41598_2025_96204_MOESM2_ESM.xlsx-MC2-ANN_GENE

Genes (587): AARS2 ABCC4 ABCC5 ABL1 ABL2 ABRAXAS1 ABT1 ACSF2 ACTA2 ACTR1A ACVR1B ADA2 ADAT3 AGAP3 AGBL5 AGRN AIMP2 AKNAD1 AKT1 AKT2 AKT3 ALDH3A2 ALK ANKRD49 ANO9 AP4M1 APC AR ARAF ARID1B ARID2 ARMC9 ARPC1B ASAH1 ASXL1 ATG4B ATM ATP2A3 ATP7B ATR ATRX AURKA AURKB AURKC AXIN1 AXIN2 B4GALT7 BAIAP2L1 BCAR3 BCL2L1 BCL6 BCOR BCORL1 BCR BIRC3 BLM BNIPL BORCS8-MEF2B BRAF BRCA1 BRCA2 BRIP1 BRSK2 BTK BYSL C11orf65 C12orf43 C16orf86 C1orf21 C2CD2 CA5B CABP7 CACNA1C CAMK2B CAMTA1 CAPZB CARD11 CBL CBLB CBLC CBY1 CCDC28B CCND3 CCNE1 CD79B CDC73 CDH1 CDH11 CDK12 CDK4 CDKN2A CEBPA CEP128 CFAP74 CFAP77 CHAD CHEK1 CHEK2 CIC CLCC1 CLCN4 CLIP3 CLSTN2 CNN3 COL26A1 COQ8A CREB5 CREBBP CRLF3 CRTC1 CSF1R CSF3R CTBP2 CTCF CTNNA1 CTNNB1 CTPS2 CUX1 CXCR4 CYLD DAB2IP DAXX DCDC2 DCDC2B DCST2 DCTN5 DDR2 DENND2A DGKH DICER1 DLG1 DLG3 DMD DNAH6 DNAJB2 DNAJB6 DNAJC22 DNAJC6 DNM2 DNMT3A DOCK2 DOT1L DPYSL4 DRC5 DTNB DTYMK EED EEFSEC EFCAB6 EGFR EGLN1 EMC3 ENKD1 ENPP6 ENTREP2 EP300 EPAS1 EPHA3 EPHA5 EPHB2 ERBB2 ERBB3 ERBB4 ERG ERGIC1 ESR1 ESYT2 ETV6 EVPL EXO1 EXOC6 EZH2 FAM186A FAM20C FAM227A FANCA FANCC FANCD2 FANCD2OS FANCE FANCG FAS FBRSL1 FBXO11 FBXW7 FGD1 FGF6 FGFR1 FGFR2 FGFR3 FGFR4 FH FIP1L1 FLCN FLT3 FLT4 FRS2 FUBP1 GABRE GALNT12 GAMT GATA1 GATA2 GATA3 GEN1 GNA11 GNAQ GNAS GOLGA3 GOPC GRM8 H1-5 H2AC4 H2AC7 H3-3A H3-4 H3C11 H3C2 H3C4 H4C13 H4C2 HDAC4 HERPUD2 HGF HGSNAT HMGXB3 HNF1A HNF1B HOXB13 HPCAL1 HPDL HRAS HS6ST2 HSF5 HSP90AA1 HSP90B1 HSPA4L IDH1 IDH2 IFI30 IGF1R IGFALS IGFLR1 IKZF1 IKZF3 IL7R INHBA INTS8 IQCC IRF4 IRS1 ITGB3 JAGN1 JAK1 JAK2 JAK3 JAKMIP1 JAKMIP3 JUP KAT6A KCNAB1 KCNK12 KCNQ1 KDM2B KDM5C KDM6A KDR KEAP1 KHDC4 KIF1A KIF24 KIT KLC1 KLRC4-KLRK1 KLRK1 KMT2A KMT2B KMT2C KMT2D KRAS LETM1 LGALS9 LGR4 LHFPL4 LIMK1 LRCH1 LRP1 LRP1B LRRC56 LRRFIP2 LSAMP LTBP4 MAML3 MAP1LC3B MAP2K1 MAP2K2 MAP2K4 MAP3K1 MAP3K14 MAP4K2 MAPK1 MAPK8IP3 MARF1 MCL1 MCM4 MCM7 MCRIP1 MDM2 MDM4 MED12 MEF2B MEN1 MET METTL23 MFSD11 MICAL3 MIEN1 MITF MKRN2 MLH1 MPL MRE11 MRPS18C MSH2 MSH6 MT-ND1 MT-ND2 MTA3 MTCL2 MTOR MUTYH MXRA7 MYCL MYO10 MYO15A MYO15B MYRIP NCS1 NDE1 NDUFS7 NECTIN1 NEK6 NF1 NF2 NFE2L2 NKX2-1 NKX2-2 NLGN3 NOTCH1 NOTCH2 NOTCH3 NPM1 NSD1 NSD2 NTF3 NTRK1 NTRK2 NTRK3 NXPH1 OR2A14 ORMDL3 OSMR OST4 P2RX2 PA2G4 PACSIN2 PAFAH1B3 PAK3 PALB2 PARD6A PAX5 PBRM1 PCDH11X PDAP1 PDE4C PDE9A PDGFRA PDGFRB PDIA2 PDLIM2 PDPK1 PDXK PDZD2 PEPD PERM1 PHACTR3 PHF6 PHKG2 PHOX2B PIK3CA PIK3R1 PIK3R2 PIM1 PLCG1 PLEKHA6 PLEKHB2 PLEKHN1 PLXNA1 PLXNB2 PMS1 PMS2 PNPLA3 POLD1 POLE POLR2F POU6F2 PPM1D PPP1R27 PRAC2 PRB2 PRDM1 PRDM16 PRKAG1 PRKAR1A PRKDC PRKN PRR5 PRSS1 PRSS21 PRUNE1 PRXL2A PTCH1 PTEN PTPN11 PTPN9 PTPRA PTPRF PTPRK PTPRN2 PXMP2 RAB3A RAB3GAP1 RAC1 RAD21 RAD50 RAD51 RAF1 RASGEF1A RAVER2 RB1 RBM47 REEP5 REEP6 RET RFC1 RHEB RHOA RIBC1 RIBC2 RIT1 RNF111 RNF43 ROS1 RPS6KA2 RPTOR RRAGB RSPO4 RTEL1 RUNX1 RXRG SATB1 SBNO2 SCAMP4 SCAP SDHB SDK2 SELENOV SEMA7A SETBP1 SETD2 SF3B1 SH2D2A SIGIRR SIX1 SLC13A2 SLC16A7 SLC25A30 SLC39A11 SMAD2 SMARCA4 SMARCB1 SMC1A SMC1B SMC3 SMC6 SMO SNX25 SOCS5 SORBS3 SORL1 SOWAHC SOX10 SOX17 SOX8 SPATA32 SPIB SPON2 SPOP SPTAN1 SPTBN4 SRC SRSF2 STAG2 STAT3 STAT5A STIMATE STIMATE-MUSTN1 STK11 STT3A SUFU SUZ12 SYCP1 SYN1 TAF6 TAL1 TAPBP TBC1D5 TCF3 TENT5C TERF2 TESK2 TET2 TGFBR2 THAP8 TIMM8A TLN2 TMED1 TMEM108 TMEM132D TMEM132E TMEM151B TMEM273 TMEM64 TNFAIP3 TNFRSF10A TNRC18 TOE1 TP53 TPO TPTE TRAF3 TSC1 TSC2 TSGA10 TSHR TSNARE1 TSPAN31 TSPAN4 TTC7B TUBA4A TUBA4B U2AF1 U2AF1L4 U2AF2 UBXN2B UMAD1 UPK3B UQCC5 USP1 UTP23 VCP VHL VSNL1 VWA2 WNT6 WSCD1 WWOX XPO1 XRCC2 XRCC3 XRN1 ZBTB22 ZBTB7B ZFYVE21 ZNF217 ZNF276 ZNF496 ZNF584 ZNF598 ZNF710 ZNF721 ZNF765 ZNF831 ZPBP2 ZRANB3 ZRSR2 ZSCAN22
Column: 41598_2025_96204_MOESM2_ESM.xlsx-MC3-ANN_GENE

Genes (350): ABCC5 ABI3BP ABL1 ABRAXAS1 ACTA2 ACTR1A ACVR1B ADA2 AIMP2 AKT1 AKT2 AKT3 ALK ANKRD49 APC AR ARAF ARID1A ARID1B ARID2 ASAH1 ASXL1 ATG4B ATM ATR ATRX AURKA AURKB AURKC AXIN1 AXIN2 BAP1 BCL2 BCL6 BCOR BCORL1 BCR BIRC3 BLM BNIPL BORCS8-MEF2B BRAF BRCA1 BRCA2 BRIP1 BRSK2 BTK BYSL C11orf65 C12orf43 C16orf86 CALR CARD11 CBARP CBL CBLB CCND1 CCND3 CCNE1 CCNL1 CD274 CDC73 CDH1 CDK12 CDK4 CDK6 CDKN2A CHEK1 CREBBP CRLF2 CSF1R CSTF1 CTCF CTNNA1 CTNNB1 CUX1 CXCR4 CYLD DAXX DDR2 DICER1 DNAH1 DNAH6 DNAJB2 DNAJC6 DNM2 DNMT3A DOT1L DTYMK EED EGFR EGLN1 ENKD1 EP300 EPAS1 EPHA5 EPN1 ERBB2 ERBB3 ERBB4 ERG ESR1 ETFRF1 ETV6 EXO1 EZH2 FANCA FANCD2 FANCD2OS FANCE FANCF FANCG FAS FBXO11 FBXW7 FGF6 FGFR1 FGFR2 FGFR3 FGFR4 FH FLCN FLT3 FLT4 FRS2 FUBP1 GALNT12 GATA2 GATA3 GEN1 GNA11 GNAQ GNAS GREM1 H1-5 H2AC4 H2AC7 H3-3A H3-4 H3C11 H3C2 H3C4 H4C13 H4C2 HGF HMGXB3 HNF1A HPDL HRAS HSF5 HSP90AA1 HSPA4L ID3 IDH1 IDH2 IFI30 IGF1R IGL IKZF3 IL5 IL7R INHBA IRF4 JAK1 JAK2 JAK3 KAT6A KDM5C KDM6A KDR KEAP1 KHDC4 KIT KLC1 KMT2A KMT2B KMT2C KMT2D KRAS LETM1 LGALS9 LIMD2 LRP1B LRRC56 LTBP4 MAP2K1 MAP2K2 MAP3K1 MAP3K14 MAP4K2 MCL1 MCM4 MCRIP1 MDM2 MDM4 MED12 MEF2B MEN1 MET METTL23 MFSD11 MIEN1 MKRN2 MLH1 MMP11 MRE11 MSH2 MSH6 MTCL2 MTOR MUTYH MXRA7 MYCL N4BP2L1 NEXN NF1 NFE2L2 NFKBIA NKX2-2 NOTCH1 NOTCH2 NOTCH3 NPM1 NSD1 NSD2 NTRK1 NTRK2 NTRK3 OSMR P2RX2 PA2G4 PALB2 PARD6A PAX5 PBRM1 PDE9A PDGFRA PDGFRB PHF6 PHF7 PHKG2 PIK3CA PIK3R1 PIK3R2 PIM1 PKD1 PLCG1 PMS1 PMS2 POLD1 POLE PPP1R27 PRDM1 PRDM16 PRKAG1 PRKAR1A PRKDC PRSS1 PRSS21 PRUNE1 PTCH1 PTEN PTPN11 PTPN9 PTPRN2 PXMP2 RAC1 RAD21 RAD23A RAD50 RAD51 RAF1 RASGEF1A RB1 REEP5 REEP6 RET RHOA RIT1 RNF43 ROS1 RUNX1 SDHB SETBP1 SETD2 SF3B1 SH2B2 SH2D2A SLC13A2 SMAD4 SMARCA4 SMARCB1 SMC1A SMC3 SMO SOCS5 SOX8 SPIB SPOP SPRTN SRC SRP19 SRSF2 STAG2 STAT3 STK11 STRADA STT3A SUFU SUZ12 SYN1 TAL1 TCF3 TENT5C TERT TET2 TGFBR2 TIMM8A TMED1 TMEM108 TNFAIP3 TNFRSF14 TP53 TRAF3 TRB TSC1 TSC2 TSGA10 TSHR TSNARE1 TSPAN31 TUBA4B U2AF1 U2AF2 UBXN2B VCP VHL XPO1 XRCC3 XRN1 ZAR1L ZBTB22 ZBTB32 ZFYVE21 ZHX3 ZNF217 ZNF496 ZNF598 ZPBP2 ZRSR2
Column: 41598_2025_96204_MOESM2_ESM.xlsx-MC5A-ANN_GENE

Genes (368): ABCC5 ABL1 ACTR1A ACVR1B ADCY5 AIMP2 AKT1 AKT3 ALK ANKRD49 APC AR ARAF ARID1A ARID1B ASAH1 ASXL1 ATG4B ATM ATP2A3 ATR ATRX AURKA AURKB AURKC AXIN1 AXIN2 BAP1 BCL6 BCOR BCORL1 BCR BIRC3 BLM BNIPL BORCS8-MEF2B BRAF BRCA1 BRCA2 BRIP1 BRSK2 BTK BYSL C11orf65 C12orf43 C16orf86 CALR CARD11 CBL CBLB CCND1 CCND3 CCNE1 CDC73 CDH1 CDK12 CDK4 CDKN2A CEP128 CFAP77 CHEK1 CHEK2 CLCN4 CREBBP CRLF2 CRLF3 CSF1R CTCF CTIF CTNNA1 CUX1 DAXX DDR2 DGKH DICER1 DLG1 DNAH1 DNAH6 DNAJB2 DNAJC6 DNM2 DNMT3A DOT1L DTL DTYMK DYM EED EEFSEC EFR3B EGFR EGLN1 ENKD1 EP300 EPAS1 EPHA5 ERBB2 ERBB3 ERBB4 ERG ESR1 ETFRF1 ETV6 EXO1 EXOC4 EZH2 FANCA FANCD2 FANCD2OS FANCE FANCF FANCG FAS FBRSL1 FBXO11 FBXW7 FGD1 FGF6 FGFR1 FGFR2 FGFR3 FGFR4 FIP1L1 FLCN FLT3 FLT4 FRS2 FUBP1 GALNT12 GAS2 GATA2 GATA3 GEN1 GNA11 GNAQ GNAS GOLGA3 GOPC H1-5 H2AC4 H2AC7 H3-3A H3-4 H3C11 H3C2 H3C4 H4C13 H4C2 HDHD5 HGF HMGXB3 HNF1A HRAS HSF5 HSP90AA1 HSPA4L ID3 IDH1 IDH2 IFI30 IGF1R IKZF3 IL7R INTS4 IRF4 JAK1 JAK2 JAK3 JUP KCNAB1 KCNK12 KCNQ1 KDM5C KDM6A KDR KEAP1 KHDC4 KIT KLC1 KLLN KMT2A KMT2B KMT2C KMT2D KRAS LETM1 LGALS9 LRP1B LRRC56 LRRFIP2 LTO1 MAP2K1 MAP2K2 MAP3K1 MAP3K14 MAP4K2 MAPK1 MCL1 MCM4 MCRIP1 MDM2 MDM4 MED12 MEF2B MEN1 MET METTL23 MFSD11 MIEN1 MLH1 MMP11 MRE11 MSH2 MSH6 MTCL2 MTOR MXRA7 MYCL MYO15A N4BP2L1 NECTIN1 NF1 NF2 NFE2L2 NFIA NFKBIA NFYA NOTCH1 NOTCH2 NOTCH3 NPM1 NSD1 NSD2 NTRK1 NTRK2 NTRK3 OARD1 OSMR PA2G4 PAK3 PALB2 PARD6A PAX5 PBRM1 PDGFRA PDGFRB PHF7 PIK3CA PIK3R2 PIM1 PKD1 PLCG1 PLEKHB2 PLEKHJ1 PMS1 PMS2 POLA2 POLD1 POLE PPM1D PPP1R27 PPP1R3C PPP2R1A PRDM1 PRDM15 PRDM16 PRKAG1 PRKAR1A PRKDC PRSS1 PRUNE1 PRXL2A PTCH1 PTEN PTPN11 PTPRN2 PXMP2 QTMAN RAC1 RAD21 RAD50 RAD51 RAF1 RASGEF1A RB1 REEP5 RET RHBDD2 RHOA RIBC1 RIT1 RNF150 RNF43 ROS1 RUNX1 SDHB SETBP1 SETD2 SF3B1 SH2B2 SH2D2A SIX1 SLC13A2 SLC7A7 SMARCA4 SMARCB1 SMC1A SMC3 SMC6 SMO SOCS5 SPHKAP SPIB SPOP SPTAN1 SRC SRSF2 STAG2 STAT3 STK11 STT3A SUFU SUZ12 SYN1 TAL1 TAPBP TCF3 TENT5C TERT TET2 TIMM8A TMED1 TMEM108 TNFAIP3 TNFRSF14 TP53 TPTE TRAF3 TSC1 TSC2 TSGA10 TSHR TSNARE1 TSPAN31 TSPAN4 TTC39B TTC7B TUBA4A TUBA4B U2AF1 U2AF2 UBXN2B UQCC5 UTP23 VCP VHL XPO1 XRCC3 XRN1 ZAR1L ZBTB22 ZFYVE21 ZNF217 ZNF276 ZNF496 ZNF598 ZPBP2 ZRSR2 ZSCAN22
Column: 41598_2025_96204_MOESM2_ESM.xlsx-MC5B-ANN_GENE

Genes (1066): AARS2 ABCC5 ABL1 ABL2 ABRAXAS1 ACE ACOT2 ACOXL ACTA2 ACTN3 ACTR1A ACVR1B ADA2 ADAM11 ADAMTS1 ADAMTS7 ADAMTSL3 ADAT3 ADCY5 ADGRA1 ADGRB2 ADGRD1 ADRM1 AEBP2 AFG2A AGAP3 AGBL5 AGPAT3 AGXT AHCY AHNAK2 AIMP2 AJM1 AK2 AK7 AKT1 AKT2 AKT3 ALDH3A2 ALDH3B1 ALK ANGPTL5 ANK1 ANKRD27 ANKRD49 ANKS1A ANO9 AP3D1 APC AQP8 AR ARAF ARHGAP39 ARHGAP45 ARID1B ARID2 ARL8A ARMH1 ARVCF ARX ASAH1 ASPSCR1 ASXL1 ATAD3B ATAD3C ATCAY ATG2B ATG4B ATM ATP10A ATP2A1 ATP2A3 ATP2B2 ATP4B ATP7B ATP8A2 ATR ATRX ATXN1 ATXN1L AURKA AURKB AURKC AXIN1 AXIN2 B4GALNT3 B4GALT7 BAIAP2L2 BCL2 BCL2L1 BCL2L11 BCL6 BCL9L BCOR BCORL1 BCR BICRAL BIRC3 BLM BNIPL BOP1 BORCS8-MEF2B BRAF BRAT1 BRCA1 BRCA2 BRIP1 BRSK2 BTBD2 BTK BYSL C10orf90 C11orf65 C11orf96 C12orf43 C16orf86 C1orf21 C2CD2 C4orf46 CA5B CACNA1C CACNA1H CALHM3 CALR CAMK1D CAMK2B CAMKMT CAMTA1 CAPZA1 CAPZB CARD11 CARD14 CASK CASR CAVIN2 CBL CBLB CBLC CBY1 CCDC154 CCDC51 CCDC60 CCDC85C CCDC91 CCND1 CCND3 CCNE1 CCNL1 CD151 CD209 CD226 CD274 CD6 CD79B CD81 CDC34 CDC42BPB CDC42EP4 CDC73 CDCA7 CDH1 CDK12 CDK4 CDK5RAP2 CDK6 CDKN2A CDKN2C CELSR1 CEP126 CEP128 CEP72 CERS4 CFAP100 CFAP46 CFAP74 CFAP77 CGGBP1 CGN CHEK1 CHEK2 CHID1 CHMP2A CHPF2 CHRNA4 CIC CIZ1 CLCN4 CLIP3 CLMB CLPTM1 CNTNAP3 COL16A1 COL26A1 COL5A1 COLEC11 COQ8A CPNE5 CPZ CREB5 CREBBP CREBZF CRIP1 CRIP2 CRK CRLF2 CRLF3 CRMP1 CRYBG3 CSDE1 CSF1R CSF3R CSMD2 CSNK1G2 CSTF1 CTCF CTIF CTNNB1 CTNNBIP1 CTSD CTSF CTU2 CUX1 CXCR4 CXCR5 CYBC1 CYLD D2HGDH DAXX DBH DCBLD2 DDHD2 DDR2 DDX1 DECR2 DENND2A DGKH DGKZ DICER1 DLEC1 DLG1 DLG3 DLGAP2 DMD DNAAF3 DNAAF5 DNAH6 DNAJA3 DNAJB2 DNAJB6 DNAJC17 DNAJC22 DNAJC6 DNM2 DNMBP DNMT3A DOT1L DRC5 DSCAML1 DTL DTNB DTYMK DUS3L DXO DYRK2 DYSF EED EEF1D EEFSEC EGFR EGLN1 EIF2B5 EIF5 ELFN2 EMC3 EME2 EMID1 EMILIN1 EML1 ENKD1 ENPP6 EP300 EPAS1 EPHA3 EPHA5 EPHB3 ERBB2 ERBB3 ERBB4 ERG ESR1 ESYT2 ETFDH ETFRF1 ETV6 EVC EVI2A EVPL EXO1 EXOC2 EXOC6 EZH2 FAM120A FAM120AOS FAM178B FAM186A FAM20C FAM227A FAM53A FANCA FANCC FANCD2 FANCD2OS FANCE FANCF FARP1 FAS FBRSL1 FBXO11 FBXW7 FGD1 FGF4 FGF6 FGFR1 FGFR2 FGFR3 FGFR4 FH FIBCD1 FIP1L1 FLCN FLNA FLT3 FLT4 FOSL1 FOSL2 FOXE1 FRS2 FUBP1 FXN FZR1 GAK GAL3ST2 GALNS GALNT12 GALNT9 GARIN5A GAS2 GAS2L1 GAS6 GATA1 GATA2 GATA3 GATD1 GCHFR GDPD5 GEN1 GIGYF1 GINS3 GLP1R GNA11 GNA15 GNAO1 GNAQ GNAS GNB2 GOLGA3 GOPC GPHN GPR26 GPR75-ASB3 GPR78 GPT2 GREM1 GRIN1 GRIN2A GRTP1 GSE1 GTF3C1 H1-5 H2AC4 H2AC7 H3-3A H3-4 H3C11 H3C2 H3C4 H4C13 H4C2 HAS1 HDAC4 HECW2 HES5 HGF HILPDA HLCS HMGXB3 HNF1A HOXB13 HOXC6 HOXC8 HOXD1 HPDL HRAS HSD3B7 HSDL2 HSF5 HSP90AA1 HSPA4L HSPG2 HSPH1 HTR6 HUS1B ICA1 ID3 IDH1 IDH2 IDUA IFI30 IFT122 IGF1R IGFLR1 IGIP IHH IKZF3 IL17D IL7R INF2 ING5 INHBA INPP5B INPP5F INSL3 INSR INTS4 INTS9 IQCE IQSEC1 IRAK1 IRAK1BP1 IRF4 IRS1 IRX2 IRX4 IST1 ITGB4 JAG1 JAG2 JAK1 JAK2 JAK3 JAKMIP3 JMJD7-PLA2G4B JMJD8 JUP KAT6A KATNIP KCNAB1 KCNQ1 KCNQ2 KCNQ4 KCNT1 KCP KCTD13 KDM4B KDM5C KDM6A KDR KEAP1 KHDC4 KHK KIF1A KIF26A KIF26B KIT KLC1 KLHDC4 KLLN KMT2A KMT2B KMT2C KMT2D KRAS KRTAP10-12 LAMA5 LARS2 LCNL1 LETM1 LGALS9 LIMD1 LMAN1L LMF1 LMTK1 LONP1 LPCAT1 LRP1 LRP1B LRRC26 LRRC38 LRRC56 LRRC71 LRRFIP2 LSM14B LSM4 LTBP4 LTO1 LYST MACROD2 MAD1L1 MAP1LC3B MAP1S MAP2K1 MAP2K2 MAP2K4 MAP3K1 MAP3K14 MAP4 MAP4K2 MAPK1 MAPK15 MAPK8IP3 MAPT MARF1 MATK MBOAT7 MCL1 MCM4 MCM5 MCRIP1 MDK MDM2 MDM4 MED12 MED13 MEF2B MEGF6 MEIS3 MELTF MEN1 MET METAP1 METTL23 MFSD11 MFSD12 MIA3 MIB2 MICAL3 MIEN1 MITF MLH1 MMP25 MMS22L MOB2 MORF4L1 MORN1 MPG MPL MPRIP MRE11 MRPL23 MRPS18C MRPS34 MSH2 MSH6 MSL3B MT-ATP6 MT-ATP8 MT-CO1 MT-CO2 MT-CO3 MT-CYB MT-ND1 MT-ND2 MT-ND3 MT-ND4 MT-ND4L MT-ND5 MT-ND6 MTCL2 MTG1 MTHFSD MTMR4 MTOR MUC2 MUC5AC MUC5B MUTYH MVP MXRA7 MYBL2 MYBPC2 MYCL MYH14 MYO15A MYO15B MYO1F MYO9B MYORG MYRF MYRIP MYT1 MZT2B N4BP2L1 N4BP3 NAA30 NALF2 NARF NCAPH2 NCS1 NDE1 NDUFA10 NDUFS8 NEBL NECAB2 NECAP2 NECTIN1 NEK6 NF1 NF2 NFIA NFIB NFIC NFKBIA NHERF2 NHLRC4 NKX2-2 NKX2-5 NME3 NME4 NOM1 NOTCH1 NOTCH2 NOTCH3 NOTUM NOXO1 NPEPL1 NPIPA1 NPM1 NQO2 NRAS NRG1 NRG2 NRROS NRTN NSD1 NSD2 NTF3 NTN1 NTNG2 NTRK1 NTRK2 NTRK3 NTSR2 NUCB1 NUDT3 OBSL1 OCLN OPCML OR2A14 OR6B2 ORMDL3 OSMR OST4 P2RX2 P2RY2 PA2G4 PAFAH1B3 PAGR1 PALB2 PALM2AKAP2 PANK4 PARD6A PAX5 PBRM1 PCDH11X PCDH8 PCGF3 PCSK4 PDE10A PDE11A PDE4C PDE4D PDE6B PDE9A PDGFRA PDGFRB PDK1 PDLIM2 PDPK1 PDX1 PDZD2 PEPD PERM1 PGBD2 PHACTR3 PHF11 PHF21B PHF6 PHGDH PHIP PHKG2 PIEZO1 PIGP PIGQ PIGX PIK3CA PIK3R1 PIK3R2 PIM1 PITPNM2 PJA2 PKD1 PKP1 PKP3 PLA2G2F PLA2G4B PLA2G6 PLCG1 PLCXD1 PLEKHA6 PLEKHB2 PLEKHJ1 PLEKHN1 PLXNA4 PLXNB1 PMS1 PMS2 PNPLA3 PNRC1 POLA2 POLD1 POLE POLR2E POLR2F POLR2L POLR3K PPM1D PPP1R12C PPP1R1B PPP1R27 PPP2R3B PPP2R5C PRAC2 PRB2 PRDM1 PRDM16 PRICKLE2 PRKAR1A PRKDC PRKN PRR22 PRR5 PRRT2 PRSS1 PRSS21 PRUNE1 PRX PRXL2A PSD4 PSMA7 PSME4 PSPC1 PTCH1 PTEN PTGDS PTGS1 PTH1R PTPN11 PTPN2 PTPN23 PTPN7 PTPN9 PTPRF PTPRJ PTPRK PTPRN2 PTPRS PTRH1 PTX4 PWP2 PXMP2 RAB3A RAB3IL1 RAB40B RABL6 RAC1 RAD21 RAD23A RAD50 RAD51 RAF1 RANGAP1 RAPGEFL1 RASGEF1A RASGRF1 RAVER2 RB1 RBM38 RBM43 REEP5 REEP6 RET RGMA RGS12 RGSL1 RHBDD2 RHBDF1 RHEB RHOA RIBC1 RIBC2 RIT1 RND2 RNF111 RNF150 RNF152 RNF166 RNF43 ROR2 ROS1 RPS10-NUDT3 RPS6KA2 RPS9 RPTOR RRBP1 RRM2 RSF1 RSPO4 RTN4RL1 RUNX1 RXRA SARDH SBNO2 SCAMP4 SCAP SCAPER SCRIB SCUBE1 SCX SDC2 SDHB SDK1 SDK2 SELENON SEMA4A SESN1 SETBP1 SETD1A SETD2 SF3B1 SGPP2 SGSM1 SH2B2 SH2D2A SH3BP4 SH3RF3 SHANK1 SHANK2 SHISAL1 SIGIRR SIMC1 SIX1 SLC10A3 SLC12A9 SLC13A2 SLC16A7 SLC22A14 SLC25A21 SLC25A26 SLC30A6 SLC35F5 SLC39A11 SLC7A7 SLCO4A1 SMAD2 SMAD4 SMARCA4 SMARCB1 SMARCD3 SMC1A SMC1B SMC3 SMC6 SMO SNAPC5 SNRNP25 SNRNP70 SNX13 SNX29 SNX4 SOCS5 SORBS3 SORCS2 SOWAHC SOX1 SOX10 SOX17 SOX2 SOX8 SOX9 SPATA32 SPATS2L SPESP1 SPIB SPON2 SPOP SPRED2 SPRN SPTAN1 SPTBN5 SRC SRSF2 SRXN1 STAG2 STARD3 STAT3 STIMATE STIMATE-MUSTN1 STK11 STK32B STT3A STUB1 STX1B SUFU SUGT1 SUPT4H1 SUZ12 SVIL SYCE1 SYN1 TACC3 TAL1 TALDO1 TAPBP TAPBPL TBC1D22A TBCD TBL3 TCERG1L TCF20 TCF3 TCP11 TEAD3 TEDC1 TEKTIP1 TENM2 TENT4B TENT5C TERT TESK2 TET2 TFCP2L1 TFEB TGFBR2 THAP8 TIGD5 TIMM8A TLN2 TMEM108 TMEM129 TMEM151B TMEM184B TMEM210 TMEM255B TMEM258 TNFAIP3 TNNI3 TNRC18 TOE1 TOR2A TP53 TP53TG3C TP73 TPM2 TPTE TRAF3 TRAPPC10 TRAPPC12 TRIM28 TRPC6 TRPM1 TSC1 TSC2 TSEN34 TSGA10 TSHR TSNARE1 TSPAN31 TSPAN4 TSPEAR TTC16 TTC7B TTLL10 TUB TUBA3E TUBA4A TUBA4B TUFT1 TWIST2 TXNDC8 U2AF1 U2AF1L4 U2AF2 UBE2M UBE3B UBE4A UBL4A UBXN2A UBXN2B UBXN6 UNC13C UNC5CL UPK3B UQCC5 URB2 UROC1 USE1 USH1C USP20 UTP23 VAMP1 VASH1 VAT1 VAV2 VAV3 VHL VIPR2 VPS9D1 VSIG8 VWA5B1 VWA5B2 WDR18 WDR24 WDR4 WHR1 WSCD1 WT1 WWC1 XPO1 XRCC3 YBX2 ZAR1L ZBTB1 ZBTB22 ZBTB25 ZC3H12B ZFHX4 ZFPM1 ZFYVE21 ZIC1 ZIC4 ZMIZ1 ZMYND8 ZNF185 ZNF217 ZNF276 ZNF516 ZNF598 ZNF611 ZNF670 ZNF721 ZNF746 ZNF821 ZNF831 ZPBP2 ZRSR2 ZSCAN22
Column: 41598_2025_96204_MOESM2_ESM.xlsx-MC6-ANN_GENE

Paper: PMC11978853 (part 9 of 10)
